Paper: PMC5990398 (part 2 of 3)
Gene lists read by software from the paper's tables and supplementary files (Rummagene). Names were converted to human gene symbols, whatever the organism studied; row order is not kept.

Column: aging-10-101452-s002.xlsx-S3_pathway_miRNA_gene_interact-Unnamed_32
Caption: these, we designed a customized (final) qPCR panel with 375 miRNAs and spike in-controls (**Supplementary List S1**)
Genes (692): ABCA2, ABHD14B, ABHD17C, ABHD5, ACBD5, ACSL4, ACTB, ACVR1, ADGRL2, ADIPOR2, ADRM1, ADSS2, AFF1, AFTPH, AGO1, AGO3, AGPAT5, AHDC1, ALAD, ALG1, ALG2, ALKBH6, AMMECR1L, ANGEL2, ANKIB1, ANKRD10, ANKRD12, ANKRD50, ANKRD52, AP2B1, AP3S2, ARAP2, ARC, ARFGEF1, ARHGAP1, ARHGAP11A, ARHGAP12, ARHGEF26, ARHGEF28, ARID4B, ARL6IP1, ARL8A, ARMC8, ARPIN-AP3S2, ARPP19, ARRDC3, ATF2, ATG14, ATG16L1, ATG2B, ATG5, ATM, ATMIN, ATP6V0E1, ATP6V1B2, ATP6V1C1, ATPAF1, ATXN1, ATXN7, ATXN7L1, AZIN1, B4GALT1, BACE1, BAHD1, BAMBI, BCL2L11, BCL3, BCL7A, BCL7B, BEND3, BLCAP, BMP3, BMPR2, BRD9, BRWD1, BRWD3, BTBD10, BTBD3, BTBD7, BTF3L4, BTG1, BTN2A2, C11orf96, C2orf42, C5orf24, C6orf132, CA13, CAB39, CALM1, CAMSAP1, CAMSAP2, CAMTA1, CAPRIN2, CASQ1, CASZ1, CBX5, CBX7, CBY1, CC2D1A, CCAR2, CCDC137, CCDC80, CCNA2, CCND2, CCNL1, CCNT2, CCSER2, CD164, CD2AP, CD46, CDK19, CEMIP2, CENPN, CEP170, CEP350, CEP43, CEP55, CERCAM, CFL2, CGAS, CGN, CHD9, CHEK1, CHEK2, CHERP, CIT, CLIC4, CLIP1, CLOCK, CLVS2, CNOT4, CNOT6, CNOT7, COQ10B, COX10, CPD, CPPED1, CREB1, CREB3L2, CREBL2, CREBRF, CSNK1G1, CTR9, CUL5, CYP19A1, CYP2U1, DAAM2, DAD1, DBN1, DCAF7, DCAF8, DCC, DCP2, DCUN1D3, DDX3X, DDX3Y, DDX6, DEF8, DEGS1, DENND6A, DEPDC1, DERL1, DGKH, DHX40, DICER1, DIP2A, DLG5, DMXL2, DNAJA2, DNMT1, DSN1, DUT, DYNC1LI2, DYNLL2, E2F8, EEIG1, EFR3A, EGLN3, EHD1, EIF3L, EIF4A2, EIF4E2, ELL2, ELMOD2, ELOVL4, ELOVL5, ENPP4, ENPP5, EOGT, EPC1, EPN2, EPS15, ERCC4, ESR1, ESRRB, ESYT1, ETV3, EVI5L, EXOC7, FAS, FAT3, FBLIM1, FBXO10, FBXO28, FBXO48, FBXO8, FKBP15, FN3KRP, FNDC3A, FOXP1, FOXQ1, FRMD6, FRS2, FXR1, FYCO1, FYRD1, FZD6, G3BP2, GAK, GATAD2B, GCM1, GDNF, GET3, GFOD1, GFPT1, GIGYF1, GINS1, GIT2, GMEB2, GMFB, GNPTAB, GPAM, GPATCH8, GPR137B, GRB10, GRK4, GRSF1, GSKIP, H4C14, H4C15, HABP4, HADHB, HARS1, HBP1, HDAC4, HECW2, HEG1, HHEX, HIC1, HIF1AN, HIPK1, HIPK3, HMGCS1, HNRNPA1, HNRNPF, HNRNPU, HNRNPUL1, HOMER1, HOXA5, HOXC8, HPRT1, IDNK, IER3IP1, IKZF1, IMPDH1, INO80, ITGA2, ITPR1, JARID2, JAZF1, KAT2A, KAT2B, KATNAL1, KCNJ2, KCTD10, KCTD20, KHDC4, KICS2, KIF13A, KIF3A, KITLG, KLF10, KLF13, KLHDC2, KLHL11, KLHL20, KLHL21, KLHL3, KLHL42, KMT5B, KPNA6, LBR, LCLAT1, LDLR, LIN9, LMLN, LONRF1, LPGAT1, LRIG3, LRP8, LTN1, LZIC, MACF1, MACIR, MALT1, MAP2K3, MAP3K1, MAP3K14, MAP3K9, MAP7, MAPK1, MAPK14, MAPRE3, MAVS, MB21D2, MBD3, MBD4, MBNL1, MBNL2, MBNL3, MBOAT7, MCC, MCRIP2, MECP2, MED12L, MED28, MEF2A, MEF2D, MFF, MFSD6, MID1IP1, MIER1, MIGA1, MIGA2, MLEC, MLLT10, MMGT1, MOB1B, MOSPD2, MPHOSPH9, MPRIP, MREG, MRPL17, MRPL19, MRPL32, MRTFB, MSMO1, MTCL2, MTHFD1, MTMR12, MTMR6, MTRR, MTX3, MXD1, MYBL2, MYCN, MYLIP, NACC1, NACC2, NAPB, NCBP2, NCKAP5, NCOA3, NDEL1, NDFIP1, NDRG1, NDUFB2, NF1, NFATC2IP, NFIA, NFIB, NICN1, NIPA1, NKAPD1, NPTN, NR3C1, NR3C2, NRBF2, NRBP1, NUFIP2, NUP54, NUS1, NUTF2, OCRL, ODF4, OTUD1, OTUD4, OTUD7B, PABPC4L, PAFAH1B2, PAICS, PALLD, PALM2AKAP2, PATL1, PCDH10, PDE4A, PDE4D, PDRG1, PDZD11, PFN1, PFN2, PGK1, PGM2L1, PHAF1, PHF13, PHLDA3, PIGS, PIK3R3, PIWIL4, PLAU, PLEKHF2, PLXNC1, PNRC1, POGZ, POLI, PPARA, PPP1R15B, PPP2R5E, PPP6R1, PPP6R2, PPTC7, PRICKLE2, PRKAA1, PRKACB, PRKN, PRR14L, PRRG4, PRUNE2, PSAP, PSG4, PSMD9, PTBP2, PTCD2, PTEN, PTP4A1, PTPN4, PTPRB, PTPRG, PURG, PXYLP1, QKI, RAB14, RAB18, RAB1A, RAB21, RAB2B, RAB34, RAB5B, RAB8B, RACGAP1, RAF1, RAN, RAP1A, RAP1B, RAP2C, RAPGEF2, RAPGEF4, RAPGEF6, RASA1, RASSF1, RASSF2, RASSF5, RBBP8, RBM20, RBM25, RBM38, RCOR1, RDH11, REEP3, RELCH, REM1, RGL1, RHEBL1, RHOB, RIMOC1, RLIM, RNASE1, RNF11, RNF111, RNF145, RNF167, RNF216, RNF41, RNF44, ROR1, RORA, RPA2, RPF2, RPS4Y1, RRAGD, RRAS2, S1PR2, SACK1D, SAMD1, SAMD8, SATB1, SBF2, SCD, SDE2, SEC23B, SEC61A1, SEC63, SECISBP2L, SEL1L, SEL1L3, SEMA4C, SEMA6B, SEPHS2, SERBP1, SERINC3, SESN3, SESTD1, SF3B3, SFTPA1, SGK1, SGSM3, SGTB, SH3KBP1, SHCBP1, SIRPB2, SIVA1, SIX4, SKIL, SLAIN1, SLC12A7, SLC25A12, SLC27A1, SLC30A7, SLC35D1, SLC37A1, SLC38A2, SLC44A1, SLC46A1, SLC48A1, SLC4A7, SLC6A8, SLC7A11, SLC9A1, SLC9A6, SLMAP, SMAD4, SMAD5, SMARCA2, SMCR8, SMG1, SMOC1, SMYD2, SNAPIN, SNX17, SNX5, SOCS1, SOCS3, SOCS4, SON, SOX4, SOX6, SPART, SPATA2, SPTSSA, SPTY2D1, SRSF7, ST13, STAT5B, STEAP2, STK38, STK4, STOX2, STX12, STX16, STX6, SUZ12, SWT1, SYBU, TAF4, TBC1D13, TBC1D25, TBC1D4, TCF4, TENT2, TENT5A, TENT5C, TES, TFB1M, TGFB1, TGFBR2, TGIF1, TGOLN2, THBS1, THOP1, TLR2, TMBIM6, TMEM106B, TMEM107, TMEM117, TMEM138, TMEM45A, TMEM64, TMEM9B, TMOD3, TMTC1, TNFAIP3, TNFRSF10B, TNFRSF11A, TNFRSF12A, TNFRSF1B, TNIP1, TNKS, TNPO2, TNRC6A, TNRC6B, TOM1L2, TP53, TP53INP1, TPGS2, TRAK2, TRIM2, TRIM33, TRIM37, TRIM59, TRPC3, TSC22D3, TTC9C, TXLNG, UBE2A, UBE2D3, UBL3, UBN2, USP13, USP34, USP37, USP8, VAMP1, VAMP3, VPS26C, VPS37A, VPS37B, VPS4B, WAC, WASL, WBP1L, WBP2, WBP4, WDFY2, WDR1, WDR20, WDR26, WDR33, WDR45B, WEE1, WNK1, WNK3, WNT10A, WNT7B, XIAP, XYLT2, YTHDC1, YTHDF1, YY1, ZBTB18, ZBTB4, ZBTB47, ZBTB7B, ZCCHC14, ZDHHC18, ZDHHC7, ZER1, ZFAND5, ZFHX4, ZFYVE26, ZFYVE9, ZIC5, ZMAT3, ZMYM2, ZMYND11, ZNF107, ZNF134, ZNF138, ZNF154, ZNF217, ZNF367, ZNF417, ZNF507, ZNF521, ZNF526, ZNF544, ZNF567, ZNF644, ZNF680, ZNF711, ZNF721, ZNF772, ZNF800

Column: aging-10-101452-s002.xlsx-S3_pathway_miRNA_gene_interact-Unnamed_35
Caption: these, we designed a customized (final) qPCR panel with 375 miRNAs and spike in-controls (**Supplementary List S1**)
Genes (1025): A1CF, AAK1, ABCA1, ABCA3, ABCG8, ABHD15, ABHD18, ABHD2, ABI2, ABL2, ACADSB, ACAP2, ACBD5, ACER2, ACOT9, ACOX1, ACSL4, ACTR2, ACVR1B, ADAR, ADAT2, ADD1, ADGRE2, ADGRL3, ADSS2, AFF1, AGFG2, AGMAT, AGO1, AGO3, AGO4, AKAP11, AKR7A2, AKTIP, ALDH18A1, ALDH9A1, ANKFY1, ANKH, ANKIB1, ANKRD12, ANKRD13C, ANKRD33B, ANKRD50, ANKRD52, ANKS4B, AP1G1, AP3D1, AP3S2, APOH, APP, ARAP2, ARCN1, ARFGEF2, ARHGAP1, ARHGAP12, ARHGAP35, ARHGAP42, ARHGEF18, ARHGEF7, ARID4B, ARL1, ARL9, ARPC2, ARSJ, ASB1, ASB16, ATAD2, ATAT1, ATG14, ATG16L1, ATG2A, ATG2B, ATL3, ATP1B3, ATP2B1, ATP6V0E1, ATP8B2, ATXN1, ATXN7L3B, B2M, B4GALT2, BACH1, BAMBI, BBX, BCAS4, BCL2, BCL2L11, BCL2L2, BHMT2, BICD2, BKGD, BLOC1S3, BLTP2, BMP2, BMP8B, BMPR2, BNIP2, BRI3BP, BRMS1L, BSCL2, BTBD2, BTBD7, BTF3L4, BTG2, BTG3, BTN3A1, BTN3A2, BTN3A3, BZW1, C11orf68, C14orf119, C15orf40, C18orf32, C1orf50, C2orf69, C3orf38, C6orf120, C9orf40, C9orf78, CABLES1, CADM2, CAMK2N2, CAMTA1, CAPN15, CAPRIN2, CAPZA2, CASP2, CAV1, CAVIN1, CBX1, CBX5, CBX8, CCDC125, CCDC137, CCDC198, CCDC30, CCDC47, CCDC6, CCDC71L, CCDC88C, CCL1, CCL5, CCNB1, CCND1, CCND2, CCP110, CCSER2, CD28, CD47, CDIN1, CDIPT, CDK16, CDK19, CDKN1A, CDT1, CENPQ, CEP104, CEP120, CEP170, CEP43, CEP57, CEP72, CEP97, CERCAM, CERS2, CFL2, CHAF1A, CHD9, CHIC1, CHSY1, CHURC1, CIT, CKAP2, CLEC12B, CLIC4, CLIP4, CLOCK, CMPK1, CMTR2, CNKSR3, CNOT4, CNOT6L, CNOT7, COIL, COX19, COX5A, COX6B1, CPOX, CPS1, CPT1A, CRCP, CREB1, CRIM1, CRISPLD2, CRK, CROT, CRTC3, CRY2, CSDE1, CSNK1A1, CTR9, CTSA, CTSS, CXorf38, CYB5A, CYBRD1, CYCS, CYLD, DCAF8, DCTN5, DCTN6, DDHD1, DDI2, DDX5, DEGS1, DENND11, DENND5B, DHODH, DIAPH2, DIS3L, DLC1, DLG5, DNAJB13, DNAJB4, DNAJB6, DNAJB9, DNAJC10, DNAJC27, DNAJC28, DNAL1, DNM1L, DNMT1, DNTTIP2, DORIP1, DPY19L4, DPYSL2, DRAXIN, DSPP, DTX2, DUSP18, DUSP2, DYNC1LI2, DYRK2, E2F1, E2F2, E2F3, E2F5, ECI1, EEA1, EEIG1, EFCAB11, EFCAB14, EGLN3, EGR2, EIF2B2, EIF2S1, EIF4A2, EIF4G2, EIF4H, EIF5A2, ELAVL2, ELK4, ELOC, EMC1, EMSY, ENPP5, ENTPD4, ENTPD7, EPAS1, EPHA4, EPS15L1, ERAP1, ERGIC2, ESR2, ETF1, ETV1, EXO5, EZH1, F2R, F2RL1, F2RL3, F3, FAAP24, FAF2, FAHD1, FAM117B, FAM89A, FAXC, FBL, FBXL5, FBXL7, FBXO10, FBXO21, FBXO3, FBXO31, FBXO48, FCHO2, FEM1A, FEM1B, FEM1C, FEZ2, FGF7, FHDC1, FHIP2A, FHL3, FICD, FJX1, FKBP14, FLNA, FMNL2, FMNL3, FNBP1L, FOXC1, FOXJ2, FOXJ3, FOXK1, FOXK2, FOXQ1, FOXRED2, FRMD6, FRS2, FXYD5, FYCO1, FZD9, GAB1, GABBR1, GABPB1, GAK, GATA6, GATAD1, GBF1, GBP3, GDF11, GDI2, GEMIN8, GID4, GIGYF1, GINS4, GJA1, GLO1, GNAS, GNB5, GNPTAB, GNS, GOLGA1, GOLGA2, GPAM, GPATCH11, GPN2, GPR137B, GPR155, GPR157, GPRIN3, GRAMD1A, GRK3, GRK7, GRPEL2, GTF2H2C, GTF2H3, GTF2IRD2, GTF2IRD2B, H2BC11, H2BC5, HAS2, HAUS2, HAUS8, HBP1, HECA, HEXIM1, HIF1A, HIF1AN, HIP1, HMBOX1, HMG20A, HMGB1, HMGB2, HMGB3, HNRNPR, HOOK3, HOXD11, HS3ST1, HSPA4L, HSPA8, HYCC2, HYPK, ICA1L, ICMT, IER3, IFNAR1, IFNAR2, IKZF5, IL17RC, INPP5F, INSIG1, INTS3, IQSEC1, IRAK4, IRF2, ISCA2, ISOC1, ITCH, ITGA2, ITGB1, ITGB8, ITPKB, JAK1, KATNAL1, KCNA7, KCNB1, KCND3, KCNJ8, KCNK6, KCNMB1, KDM4D, KDM6B, KIAA0232, KIAA0513, KIAA1191, KIF23, KIF2C, KIF6, KIT, KLF10, KLF3, KLF6, KLHL15, KLHL20, KLHL27, KLHL28, KLHL36, KLRD1, KMT2B, KMT5B, KPNA2, KRT10, L2HGDH, LAMC1, LAMTOR1, LAPTM4A, LASP1, LDHB, LDHD, LDLR, LEPROT, LGSN, LIAS, LIMA1, LIMK1, LLPH, LPAR2, LPGAT1, LRIF1, LRP12, LRPAP1, LRRD1, LSM3, LUZP2, LY6G5B, LYPD6, LYSMD3, LZIC, M6PR, MAD1L1, MAGOHB, MAK16, MAN1C1, MAN2B2, MANEAL, MAP2K3, MAP3K12, MAP3K14, MAP3K2, MAP3K3, MAP3K5, MAP7, MAPK1, MAPK9, MAPKAPK5, MAPRE3, MARCHF6, MASTL, MAVS, MCC, MCL1, MDM2, MECP2, MED16, MED17, MED18, MEF2D, MELK, METTL22, METTL8, MFN1, MFSD2A, MFSD8, MICB, MIDEAS, MIDN, MIMS1, MINK1, MIXL1, MKNK2, MKRN1, MLLT1, MLXIP, MORC1, MORF4L1, MORF4L2, MOSMO, MPHOSPH8, MRPL13, MRS2, MSH3, MSMO1, MTF1, MTMR3, MTMR9, MTPAP, MTRFR, MUC17, MXI1, MYC, MYH9, MYLIP, MYLK3, MYO1D, MYO1F, MYPN, N4BP1, N4BP2L2, NAA50, NABP1, NACC2, NAGK, NAP1L1, NARS1, NAXE, NCAPD2, NCOA3, NCOR2, NEK8, NETO2, NFAT5, NFATC2IP, NFIB, NHLRC3, NIBAN1, NIN, NIPA1, NKIRAS1, NME6, NPAT, NPNT, NR2C2, NR2F6, NRAS, NRBP1, NRIP3, NSD2, NUDT21, NUDT3, NUFIP2, NUGGC, NUP188, NUP214, NUP35, NUP98, OCIAD1, OCRL, ORAI1, ORAI2, ORMDL3, OSTM1, OTUD4, OXR1, P3H4, PAFAH1B1, PAIP1, PAK6, PANK3, PAQR5, PARD3, PARD6B, PBXIP1, PCBP2, PCLAF, PCMTD1, PCNX2, PCNX4, PDE4C, PDGFB, PDHB, PDPK1, PDRG1, PDZD11, PEA15, PEAK1, PFKFB2, PFKP, PGK1, PGM2L1, PHAF1, PHC1, PHF6, PHF8, PHLPP2, PHTF2, PHYH, PIGO, PIP4K2A, PIP4K2C, PITPNA, PIWIL2, PKD1, PKMYT1, PKNOX1, PLAGL2, PLEKHM3, PLEKHO2, PLRG1, PLS1, PLXNA1, PNPLA4, PNRC1, POFUT1, POFUT3, POGZ, POLM, POLQ, POLR1B, POLR3A, POLR3F, POLR3G, PPAN, PPARG, PPP1R12B, PPP1R15B, PPP1R3B, PPP2R1A, PPP3R1, PPP6C, PPP6R3, PRICKLE4, PRIM1, PRKACB, PRKAR1A, PRKCB, PRKD3, PRKG1, PRNP, PRPF4, PRR14L, PRRC2C, PRRG4, PRXL2A, PSD3, PSMD2, PTEN, PTGER4, PTGES3, PTGFRN, PTGIS, PTP4A1, PTPDC1, PTPN23, PTPN4, PTPRS, PURA, PURB, PVR, PXK, PYGB, QKI, QRFPR, QSOX1, RAB10, RAB11FIP1, RAB12, RAB22A, RAB30, RAB42, RAB5B, RABEP1, RABGAP1L, RACGAP1, RAN, RANGAP1, RAP2C, RAPGEF4, RB1, RBBP7, RBL1, RBL2, RBM10, RBM12B, RBM20, RBM41, RCCD1, REEP3, REEP5, RESF1, REST, REV1, RFC3, RFK, RFXANK, RFXAP, RGMB, RGS5, RHOC, RLIM, RMND1, RNASEH1, RNF115, RNF19B, RNF216, RNF34, RNGTT, RORA, RPA2, RPF2, RPL14, RPL17, RPL17-C18orf32, RPL18A, RPL21, RPL30, RPL31, RPRD1A, RPRD2, RPS10, RPS27, RPS27A, RPS6KA5, RRAGD, RRAS2, RRM2, RRN3, RSRP1, RTF2, RTN2, RUFY2, RUNDC1, RUNX1, RUNX3, SACK1D, SACS, SALL3, SAMD12, SAMD8, SAMD9L, SAMTOR, SANBR, SARAF, SCAMP2, SCAMP5, SCD, SEC16A, SEC23A, SELENBP1, SEMA4B, SEMA7A, SENP1, SERF1A, SERF1B, SERF2, SERINC1, SESN2, SESN3, SF3B3, SGMS1, SGPL1, SGTB, SH3BP5, SH3GLB1, SHOC2, SIK1, SIKE1, SIRPA, SKI, SKIL, SLAIN2, SLC16A9, SLC1A5, SLC22A23, SLC25A28, SLC25A33, SLC25A44, SLC25A46, SLC28A1, SLC30A1, SLC30A7, SLC35F5, SLC35F6, SLC4A7, SLC5A3, SLC6A4, SLC7A11, SLCO5A1, SLK, SMAD4, SMAD5, SMAD6, SMAD7, SMIM13, SMOC1, SNAP47, SNTB2, SOCS5, SOCS7, SOD2, SORCS2, SOX4, SP4, SPCS1, SPIB, SPOPL, SPRED1, SPTLC2, SQSTM1, SRCAP, SREK1IP1, SRSF2, SSH2, SSRP1, SSX2IP, STAC2, STAT3, STIL, STK11IP, STK17B, STX4, STX6, SUCO, SUGP1, SUSD6, SYNPO2L, TADA2B, TANC1, TAX1BP1, TBC1D15, TBC1D17, TBL1XR1, TCEA1, TCEAL1, TCF4, TCF7L2, TDRD3, TENT4B, TENT5C, TET3, TFAM, TGFBR2, TGOLN2, THBS1, THEM4, TIMM17A, TIPE1, TLCD3A, TLR7, TM4SF5, TMBIM6, TMEM100, TMEM123, TMEM127, TMEM131L, TMEM134, TMEM138, TMEM167A, TMEM196, TMEM200C, TMEM242, TMEM245, TMEM267, TMEM38A, TMEM64, TMEM67, TMEM97, TMEM9B, TMOD3, TMX3, TMX4, TNFAIP1, TNFRSF10B, TNFRSF21, TNIP3, TNKS2, TNRC6A, TNRC6B, TOMM20, TOPORS, TP53, TP53INP1, TPK1, TPM4, TPRG1L, TRAF3IP2, TRAPPC10, TRAPPC14, TRAPPC2, TRIM32, TRIM37, TRIM8, TRIOBP, TRIP10, TSG101, TSKU, TSPAN6, TSR1, TTC9, TTPAL, TUBB, TWF1, TXK, TXLNA, TXNIP, U2SURP, UBC, UBE2C, UBE2Q2, UBE2V2, UBFD1, UBOX5, UBR5, UBXN2A, UEVLD, UGCG, ULK1, UNK, UQCRC1, USP10, USP16, USP28, USP3, USP32, USP48, UXS1, VCPKMT, VDAC1, VEGFA, VEZF1, VPS13C, VPS26A, VPS50, VPS53, VTI1A, WAC, WASL, WBP4, WDR1, WDR37, WDR53, WDR73, WDR89, WEE1, WIPF2, WNK3, WSB1, WWC1, XIAP, XIRP2, XTBD1, XYLT2, YBX1, YIPF4, YOD1, YTHDC1, YWHAZ, ZBED1, ZBTB18, ZBTB25, ZBTB33, ZBTB37, ZBTB4, ZBTB5, ZBTB6, ZBTB7A, ZBTB9, ZC3H12C, ZDHHC20, ZFYVE21, ZFYVE26, ZFYVE9, ZMAT3, ZMYM1, ZNF107, ZNF12, ZNF174, ZNF180, ZNF202, ZNF264, ZNF280B, ZNF280C, ZNF331, ZNF347, ZNF35, ZNF354B, ZNF385A, ZNF398, ZNF417, ZNF426, ZNF446, ZNF454, ZNF514, ZNF532, ZNF578, ZNF597, ZNF598, ZNF652, ZNF665, ZNF681, ZNF682, ZNF7, ZNF70, ZNF706, ZNF770, ZNF780A, ZNF785, ZNF800, ZNF805, ZNF93, ZNFX1, ZRANB1, ZYG11A

Column: aging-10-101452-s002.xlsx-S3_pathway_miRNA_gene_interact-Unnamed_38
Caption: these, we designed a customized (final) qPCR panel with 375 miRNAs and spike in-controls (**Supplementary List S1**)
Genes (570): ABCD3, ACAT1, ACBD5, ACTR2, ADGRG2, ADNP, AFTPH, AGGF1, AGO2, AGO4, AKAP9, AKT2, ALMS1, ANKRD28, ANKRD46, ANP32A, AP1AR, AP3M1, APAF1, APC, APOLD1, APPL1, ARHGAP21, ARHGEF12, ARID4A, ARMCX3, ASRGL1, ATAD2B, ATF2, ATF7IP, ATMIN, ATP11B, ATP2B4, ATRX, ATXN10, AUTS2, B3GALNT1, B3GNT5, BASP1, BAZ1B, BCAT1, BCL2, BCL6, BCL7A, BDH2, BMPR2, BNIP2, BOC, BRCA1, BTBD3, BTBD7, BTG2, BTN3A3, CALD1, CAPRIN1, CBX4, CCDC14, CCDC34, CCDC9B, CCL1, CCL20, CCNG1, CCR1, CCR7, CD47, CDC25A, CDK19, CDK2AP1, CDK6, CEMIP2, CENPQ, CEP152, CEP97, CERS6, CKAP5, CLCN5, CLIP4, CLOCK, CLU, CNTRL, COBLL1, COL4A1, COL5A2, CORO2A, COX20, CPEB3, CSNK1A1, CXCL10, CYBRD1, CYP4V2, DAAM1, DAXX, DCAF10, DCAF8, DCP1A, DDAH1, DDHD2, DDR2, DDX3X, DDX46, DDX55, DERL1, DICER1, DLG1, DMD, DMTF1, DNAAF9, DNAJC16, DOCK10, DOCK4, DOCK5, DOCK7, DSE, DTX3L, DUSP10, DUSP8, DYNC1LI2, E2F1, E2F2, E2F3, ECI2, EDIL3, EDRF1, EGFR, EIF1AX, EIF2S1, EIF4A2, EIF4EBP2, EIF5, ELAVL4, ELOVL4, ELOVL7, ENAH, EPHA4, EPM2A, EPM2AIP1, ERBB2, ERP44, ESYT2, ETNK1, EXOC5, EXOC8, FAM20B, FAM217B, FAM3C, FANCI, FAS, FASLG, FAXDC2, FBXL13, FBXL17, FBXL2, FBXO11, FBXO3, FERMT2, FGF12, FGFRL1, FIGN, FILIP1L, FKBP5, FMOD, FMR1, FNBP1, FOXN2, FOXN3, FOXO3, FRS2, FUBP1, GAPVD1, GDF5, GID4, GK5, GLCCI1, GLG1, GNAQ, GNB4, GNE, GOLGA4, GP5, GPAM, GPD1L, GPD2, GRPEL2, GTF2A1, GTF2I, GXYLT2, HAPLN1, HECTD1, HERPUD2, HIC2, HIF1A, HIPK3, HMGB3, HNRNPH1, HNRNPK, HOXA9, HPGD, HPS5, HS3ST3B1, HYCC2, ICAM1, IGF1R, IL12A, IL1B, IRAK1, IREB2, ISCU, ITGB8, ITPRID2, ITSN2, IVNS1ABP, JADE1, JADE3, JAG1, JMY, JPH1, KAT6A, KBTBD6, KBTBD7, KIFAP3, KLF5, KLF9, KLHL15, KLHL24, KLHL27, KLHL42, KLK2, KNL1, KRIT1, LAMP2, LARS1, LATS1, LCORL, LDAH, LIFR, LIMCH1, LIN7C, LMBR1, LNPK, LONRF2, LPGAT1, LRRC57, LRRFIP1, LYRM7, MALT1, MAP2K3, MAP3K1, MAP3K2, MARCKS, MBNL1, MDM4, MED9, MEF2A, MEF2C, MEGF9, MEIS1, MGA, MGAT4A, MIB1, MKNK2, MMP2, MMP9, MOAP1, MON2, MORC3, MOXD1, MRAP2, MRPS10, MSH2, MSH6, MTAP, MTMR12, MTMR9, MTPN, MUC1, MYC, MYCBP2, MYD88, MYEF2, MYO9A, NAA30, NAA50, NBEA, NCAPG, NCOA3, NCSTN, NEK1, NETO2, NFAT5, NFIA, NFIB, NFKB1, NIN, NIPBL, NKTR, NR2C2, NSD2, NSD3, NSUN2, NT5C2, NTF3, NUBPL, NUFIP2, OLR1, ORC4, OSBPL1A, OSBPL3, OSR1, OTUD1, PAG1, PALLD, PALS1, PAN3, PARP1, PARP9, PATE2, PBRM1, PBX1, PCBP1, PDCD4, PDGFD, PDHA2, PELI1, PER2, PER3, PFKFB2, PGRMC2, PHACTR2, PHF20, PHF20L1, PHIP, PHTF1, PIAS3, PIGN, PIGX, PIK3C2A, PIK3R1, PITHD1, PKD2, PKNOX1, PLAT, PLD1, PLEKHA1, PLEKHA2, PLEKHA8, PLOD3, PLPP1, PM20D2, POLR3B, PPARA, PPFIA4, PPIF, PPM1L, PREPL, PRICKLE2, PRKAB2, PRKCE, PROSER1, PRPF39, PRRC1, PTAR1, PTBP3, PTEN, PTGFR, PTGR3, PTK2, PTPDC1, PTPN14, PTPN3, PTX3, PURA, PURB, PURG, PYM1, RAB11FIP2, RAB22A, RAB6A, RAB6C, RABGAP1, RAI14, RALGPS2, RAPGEF6, RAPH1, RASA1, RASEF, RASGRP1, RASGRP3, RB1, RDH11, RECK, RESF1, REST, REV1, REV3L, RFFL, RHO, RHOB, RHOQ, RMND5A, RNF103, RNF11, RNF111, RNF185, RNF6, RP2, RPRD2, RPS6KA3, RPS7, RRAGC, RSF1, RSPRY1, RTN4, RUFY3, SACM1L, SAMD5, SAR1A, SASH1, SATB1, SCAF11, SCRN1, SEC63, SECISBP2L, SEMA5A, SERAC1, SERPINB5, SERPINI1, SESN1, SESTD1, SET, SETD1B, SETD2, SFXN1, SGCB, SGK3, SGTB, SIRT2, SKP2, SLAIN2, SLC16A10, SLC17A5, SLC26A2, SLC31A1, SLC5A3, SLC9A6, SLK, SLMAP, SMAD7, SMARCA4, SMC1A, SMN1, SMNDC1, SNRK, SNRNP48, SNX30, SOCS4, SOCS5, SOD3, SOWAHC, SOX2, SOX5, SP1, SPATS2L, SPG11, SPIN1, SPPL3, SPRY2, SPRY4, SPTLC3, SREK1, SRPK2, SRSF11, ST6GAL1, STAG2, STAT3, STRBP, STXBP5, SUZ12, SYNE2, TAF1, TAF5, TBL1XR1, TCEANC2, TCF21, TENT5A, TESK2, TET1, TGFB1, TGFB2, TGFBI, TGFBR2, TGFBR3, TGIF1, THOC2, TIAM1, TIMCC, TIMP3, TLCD4, TLR4, TM9SF3, TMEM147, TMEM170A, TMEM245, TMX4, TNFAIP3, TNFRSF10B, TNFRSF11B, TNPO1, TNRC6B, TNS3, TOP2A, TOPORS, TOR1AIP2, TP53BP2, TP63, TPM1, TPRG1L, TRAPPC2, TRIM2, TRIM33, TRIM38, TRIM59, TRPM7, TSHZ3, TSNAX, TTC33, TUBGCP5, UBR3, UBR5, UGGT1, UQCRB, USP34, USP47, USP7, UTRN, VASH2, VEGFA, VHL, VPS13A, VPS26A, VPS36, VPS54, WDR7, WFS1, WNK1, WNK3, WNT5A, WSB1, WWC2, WWP1, YME1L1, YOD1, ZBTB20, ZBTB38, ZBTB47, ZBTB8A, ZCCHC3, ZFYVE16, ZMYM2, ZNF207, ZNF217, ZNF292, ZNF326, ZNF35, ZNF367, ZNF460, ZNF532, ZNF587, ZNF667, ZRANB1, ZYG11B

Column: aging-10-101452-s002.xlsx-S3_pathway_miRNA_gene_interact-Unnamed_41
Caption: these, we designed a customized (final) qPCR panel with 375 miRNAs and spike in-controls (**Supplementary List S1**)
Genes (355): ABHD3, ABLIM1, ACIN1, ACSL3, ACTB, ACTG1, ACVR2B, ADD1, ADGRL2, AGAP1, AGO2, AKT3, AMMECR1L, AMOT, ANKRD28, ANXA1, AP2A1, AP3B1, APAF1, APOL2, ARHGAP42, ARHGEF18, ARID1A, ARIH2, ARL6IP1, ARNT, ASXL2, ASXL3, ASZ1, ATL2, ATP2A2, ATP6V1E1, ATXN1, B4GALT2, BAG3, BBC3, BCL2L11, BMF, BNIP3, BNIP3L, BRAP, BRD1, BRWD1, C15orf40, C19orf12, CABYR, CAMKK1, CASP3, CCDC142, CCSAP, CCT3, CDC25C, CDC27, CDK6, CDKN1B, CDKN1C, CEMIP2, CENPT, CERS2, CHCHD2, CHORDC1, CHSY1, CIAPIN1, CLIC1, CNOT1, CNRIP1, COG5, CORO1A, CPSF6, CREBZF, CROT, CSTF2T, CTCF, CTNNB1, CXorf38, CYP1B1, DDAH1, DDIT4, DDX3Y, DDX6, DENR, DERL2, DHX15, DICER1, DIRAS3, DKK2, DVL2, DYNC1H1, DYNC2I2, DYRK3, E2F3, EEF1A1, EIF2AK1, EIF4G3, ELAVL2, ERBB4, ERC1, ESR1, ETS1, EVL, EXO5, EXOC8, FARSA, FBN3, FBXL18, FBXO28, FICD, FLNA, FMR1, FOS, FOXO3, FSCN1, FUS, GALNT3, GATAD2B, GCN1, GID8, GJA1, GLYR1, GPR107, GTF2E1, H2AC20, H2AC6, H2AC8, H3C13, H3C4, HECTD1, HECTD2, HIVEP1, HMBOX1, HMGXB4, HNRNPA0, HNRNPD, HOXB5, HOXC10, HSPA1B, ICAM1, IQCE, KHSRP, KIF16B, KIT, KLF9, KLHL8, KPNA2, KPNA6, LAMTOR5, LDHB, LHFPL2, LIMS1, LRATD1, LRP6, LYN, LYSMD1, MAP3K2, MAPK10, MAT2A, MBNL1, MDFIC, MDM2, MEOX2, MFN2, MGMT, MIDN, MIEN1, MKI67, MKKS, MMP2, MTSS2, MYBL1, MYLIP, NABP2, NAIP, NDFIP1, NDUFB5, NDUFS1, NFYA, NFYC, NHSL1, NME2, NOP58, NR2C2AP, NT5DC2, NUCLEOLIN, NUF2, NUFIP2, NUP205, NUP210, OIP5, PAFAH1B2, PAIP2, PAK1, PALB2, PANK3, PCDHA1, PCDHA10, PCDHA11, PCDHA12, PCDHA13, PCDHA2, PCDHA3, PCDHA4, PCDHA5, PCDHA6, PCDHA7, PCDHA8, PCDHAC1, PCDHAC2, PDGFA, PDIK1L, PEG10, PELO, PEX1, PEX19, PGPEP1, PHF12, PHF21A, PIK3R1, PITPNM1, PKM, PLOD2, PLP2, PNRC2, POGZ, POLG, POU3F2, PPP1R14C, PPP1R15B, PPP6C, PRDM16, PRPS1L1, PSMB5, PSMD4, PTBP3, PTEN, PTPRF, PXN, RAB1A, RAB5C, RACGAP1, RAD51, RB1, RBM33, RBM39, RBM6, RBMS2, RECK, RHOA, RIMOC1, RNF20, RNF4, RNF44, RNPS1, RPL15, RPL21, RPLP0, RPS24, RPS7, RUNDC3B, RUNX1, SAPCD2, SELE, SEPHS1, SERPINH1, SF1, SF3B3, SGTA, SHLD2, SIRT1, SKI, SKIC8, SLC10A7, SLC19A3, SLC25A36, SLC30A7, SLC6A9, SMC2, SMCHD1, SNX4, SOCS1, SOCS3, SOX11, SPAG5, SPRYD3, SPTSSA, SRP68, SRSF2, SSX2IP, STAMBP, STAT5A, STMN1, STN1, TBK1, TCEAL1, TDRP, TFAP2A, TIAM1, TICAM1, TIMP3, TIPARP, TLE4, TMCC1, TMED7, TMEM132B, TMEM168, TMEM183A, TMEM245, TMEM248, TMEM64, TNFSF10, TNIP1, TNKS2, TOB2, TOMM20, TP53, TRAF4, TRAT1, TRIM28, TRPC3, TRPS1, TSC22D2, TSN, TSPAN13, TUB, TUBA1C, UBC, UBE2J1, UBE2N, UBN2, UHRF1, UNC13B, UQCR10, USP18, USP28, UTP14A, VANGL1, VPS53, WEE1, XRCC6, YOD1, YWHAB, YWHAE, YY1, ZBTB37, ZBTB5, ZEB2, ZFP1, ZFP30, ZKSCAN8, ZNF236, ZNF275, ZNF35, ZNF571, ZNF652, ZNF805, ZYX

Column: aging-10-101452-s002.xlsx-S3_pathway_miRNA_gene_interact-Unnamed_44
Caption: these, we designed a customized (final) qPCR panel with 375 miRNAs and spike in-controls (**Supplementary List S1**)
Genes (374): ABLIM1, ACACA, ACTB, ACTG1, AGO2, AHSA1, AKT3, ALG3, AP1B1, APP, ARHGAP42, ARK2N, ARL6IP1, ATF5, ATOSA, ATP11B, ATP7B, ATXN7L3, AUTS2, BAG6, BBC3, BCL2L11, BPTF, BRWD1, C19orf12, C8orf33, CABYR, CANX, CAPRIN1, CASC3, CASKIN2, CAST, CBX2, CCDC47, CDC27, CDK18, CDK6, CDKL5, CDKN1B, CDKN1C, CEMIP2, CEP250, CERS2, CHORDC1, CIAPIN1, CKAP2, CLDN23, COG5, COIL, COL5A2, CORO1A, CPSF6, CSAG1, CSNK1G1, CSTF2T, DAG1, DARS2, DAXX, DAZAP1, DBN1, DBNL, DCAF7, DDX21, DDX6, DERA, DERL2, DICER1, DIRAS3, DKK2, DMWD, DOCK5, DPP8, DYRK3, EEF2, EIF2S1, EIF3B, EIF3I, ELOB, ENO1, EPB41L2, ERCC6L, ESR1, ETS1, EXO5, EXOC8, EXOSC1, EXOSC10, EZR, FAM53C, FASN, FAT1, FBXL18, FBXO21, FBXW2, FICD, FLNA, FOS, FOXO3, FPGS, FUBP1, FYTTD1, GALNT3, GANAB, GCN1, GDI1, GDI2, GJA1, GLO1, GLRX5, GRB10, GTF3C5, H4C15, HAUS8, HCFC1, HDGF, HDLBP, HERC4, HES1, HEXIM1, HIPK2, HMBOX1, HMGA1, HNRNPD, HNRNPH1, HOXA13, HSP90AA1, HSPA14, HYCC2, IARS1, ICAM1, ILK, INPP4B, IPO5, IRAK1, IRF2BP2, IRS4, ISG20L2, JTB, KIF3B, KIF4A, KIF5C, KIT, KITLG, KLHL27, KMT2D, KNSTRN, KPNA2, KPNA6, KPNB1, LGALS3BP, LRATD1, LRP10, LUC7L2, LYN, LYPLA1, MACF1, MAK16, MAP1B, MAT2A, MAZ, MCM3, MCM3AP, MCM7, MDH2, MDM2, MDN1, MEA1, MEGF9, MESD, MGAT4B, MGMT, MIDN, MINK1, MKKS, MMP1, MORF4L1, MROH1, MROH8, MTA2, MTRFR, MYC, MYLIP, NARS1, NCAPD2, NCKAP5L, NDC1, NFS1, NGRN, NKAPD1, NKRF, NLE1, NOLC1, NSMF, NSUN5, OAZ2, OGFOD1, OIP5, OLA1, OSBPL10, PACS2, PAFAH1B2, PAIP2, PAN2, PANK3, PARK7, PBX2, PCBP2, PCNT, PDIK1L, PDXDC1, PEBP1, PELI2, PFN1, PGPEP1, PHACTR4, PHAX, PHRF1, PIGQ, PIP5K1A, PIWIL1, PKM, PKP2, PLXNB2, PNRC2, POLD2, POLE, POM121, POMGNT1, PPM1H, PPP1R14C, PPP2R1A, PPP2R2A, PPP6C, PPRC1, PRDX4, PRICKLE4, PRPS1L1, PRRC2A, PSMC4, PTBP3, PTDSS2, PTEN, QKI, RABL6, RANBP10, RAP1GAP2, RBM10, RBM15B, RBMS2, RBSN, RECK, RFC1, RIMOC1, RNF10, RNF215, RNF4, RNPS1, RPL12, RPL8, RPS17, RPS2, SACK1G, SAP30L, SAPCD2, SART1, SCARB2, SDHA, SEC24C, SELE, SEPTIN11, SERPINH1, SERTAD4, SETD1B, SF3B3, SHISA2, SHLD2, SKIC2, SLC10A7, SLC19A3, SLC25A10, SLC25A36, SLC25A51, SLC35A2, SLC37A4, SLFN11, SMARCA4, SMC2, SMC6, SNX4, SOD2, SON, SORT1, SPTBN2, SRRM2, SRRT, SRSF2, SS18, SSH2, SSX2IP, STAT5A, STMN1, STN1, STOX2, SUN2, SV2A, TANGO6, TATDN2, TCEAL1, TCERG1, TCOF1, TEX10, TFAP2A, THOP1, TIMM50, TIMP3, TIPARP, TLE3, TLN1, TMCC1, TMED7, TMEM245, TMUB1, TNFSF10, TNRC6B, TOM1, TOP3A, TP53, TP53BP2, TRAP1, TRAT1, TRIM44, TRMT5, TRPS1, TSPAN13, TXN, UBA1, UBE2N, UBIAD1, UBN2, UBR7, UHRF2, UROD, USP15, USP9X, VANGL1, VCL, VCP, VGLL4, WDR6, XPO6, YLPM1, YWHAG, YY1AP1, ZBTB35, ZBTB37, ZBTB5, ZBTB7A, ZEB2, ZFAND5, ZFP1, ZFP30, ZFYVE16, ZFYVE9, ZMYND11, ZNF236, ZNF275, ZNF460, ZNF652, ZNF708, ZNF714, ZNF770, ZNF772, ZNF805, ZW10
